Gene lists read by software from the paper's tables and supplementary files (Rummagene). Names were converted to human gene symbols, whatever the organism studied; row order is not kept.

Genes (5): SLC2A3, SLC2A4, SLC2A12, SLC2A1, CREB1
Column: sciadv.adj4686_sm.pdf-1-AKT_pan_40D4

Paper: PMC10796079
